Gene lists read by software from the paper's tables and supplementary files (Rummagene). Names were converted to human gene symbols, whatever the organism studied; row order is not kept.

Genes (12): TRH, IRF1, CDKN1A, CCND1, WARS1, CXCL9, CIITA, PIM1, MT1E, PSMB9, FCGR1A, A2M
Column: v1.xml-Table_2-Gene_Symbol

Genes (8): JAK2, STAT3, IFNGR2, IFNAR1, STAT2, IFNAR2, STAT1, JAK1
Column: v1.xml-Table_3-Gene_symbols

Paper: PMC2733945
